Paper: PMC11772949
Source: Rummagene, which extracts columns of genes from supplementary tables. Genes are given as human symbols even where the study used another organism, and not in the table's order.

Column: main.nxml-Table_1-Target_protein
Genes (5): GSDMD, TLR9, MAVS, STING1, NLRP3
